Source: Rummagene, which extracts columns of genes from supplementary tables. Genes are given as human symbols even where the study used another organism, and not in the table's order.

Genes (262): FBXL20, ADORA2B, CSK, GLI4, KLHDC8B, FHIP1A, ZBTB38, ZNF696, STK25, WNT6, PBXIP1, HBP1, NPIPB13, CUL3, ZNF804A, CSE1L, SCAMP2, TCTN2, C11orf52, RNF24, MAPK3, ALDH2, SLC4A1AP, ATRIP, HAPLN4, DRC8, DAG1, CDH12, TTLL4, CIP2A, STARD3, SYPL2, DIXDC1, NCK1, SMARCA4, INKA1, ZNHIT3, GPR22, PIAS2, ACAD10, GATB, GPIHBP1, ADAR, SLC6A13, ADRA2C, PPL, PANK2, ZNF142, PIGW, QNG1, LY6H, PCCB, B3GAT1, BCAP29, SLC4A2, ZDHHC24, PLEKHO1, PIH1D2, IER3IP1, MED1, CHMP4A, BABAM2, GPATCH11, NDUFAF3, TMED2, CTSF, PDCD11, CCS, DDX27, CCDC77, CILP2, CCDC71, SZT2, HECTD4, PTPN23, GSDMA, NAGS, NOL4L, BCS1L, CNOT9, DHRS11, LAYN, SPINK8, PPP2R1B, CXXC5, SPATA7, CYP27A1, CYB561D1, ALDOA, GPM6A, STAU1, NCKIPSD, ARL14EP, MMAB, OLFML2A, MYO19, MYBPC2, REEP3, FKBP2, SRPK2, MST1, COG5, MARS2, IL20RB, TIMM29, CRAT, SH2B3, IER5L, RHPN1, PTPRF, H4C8, ABITRAM, MLLT11, PELI3, POT1, SLC33A1, MRM1, HS6ST3, SULT1A3, GTF2H3, GGNBP2, GNAZ, ILF3, MED24, ARFGEF2, TRMT61A, RPS6KB1, ARIH2, SEPTIN1, PPIA, NCOR1, MON1A, BBS1, REM1, MCL1, PIK3CG, SLC39A1, ZNFX1, RFXANK, USP37, PTPA, KDM5A, PI4KB, IMPDH2, UBA7, SLX1B, TMEM245, IHO1, HAUS4, NANS, ELP1, KIF22, CERS2, ZNF491, RAD9A, SLC35G2, PTPN21, PLCD4, CCDC171, GNAQ, SLC27A3, CTSK, SLC35B4, CCM2, METTL21A, FDXACB1, ATP6V0A2, SNAPIN, TCAP, GDPD3, LRP8, PGAP3, CWF19L1, CPLX3, AMT, RSPH14, PSMD5, EIPR1, TSSK6, MAPK1, ZDHHC8, NT5C2, ASPHD1, MRPL11, EIF2B1, SEZ6L2, PPP2R3A, TTC19, HNRNPD, RBM23, GHRL, RFTN2, FSHB, EIF4E, ZKSCAN7, KHDC1L, GPR17, CRYAB, MARK3, TCAIM, KCNN3, WNT10A, PPP1R1B, MAP1LC3B, SLX1A, BOLA2, NCAN, CFAP68, NUP210L, C15orf40, PLCL1, RABEPK, ZNF501, RILPL1, ZNF502, ZNF143, CTSS, YJEFN3, DNAJC6, ZNF852, SLC67A2, PDE4A, SH3GLB2, DOC2A, DALRD3, CREB3L4, WDR6, SCAP, ZNF660, DPP3, ERBB2, CHST9, PSMD4, SDHD, CDIPT, ADD1, HORMAD1, MYO5A, CD2BP2, RMI1, CSF3, COMMD7, FOXO3, GMPS, PRKAR2B, PMVK, SEMA3F, BLTP3B, KIAA1143, IKZF3, SETDB1, COX5A, SF3B1, SH3D19, KIF3B, SLC5A11, EZH2, DNMT3B, GOLPH3L, STAC2, GAB2, FRRS1L
Column: 41562_2024_2051_MOESM4_ESM.xlsx-Supplementary_Table_5-Unnamed_1

Genes (461): F13A1, ATF7, CKAP2, KDM5A, TFRC, STUM, LRRC41, CACNA2D3, ANKDD1A, ELAVL3, EIF5B, CPT1A, DRD3, KIF24, PLCG2, PPFIA3, PTPRE, SLC5A9, ISCA2, AGO2, DCC, SH2D4B, COLQ, WWC2, SUN1, SCAPER, MBTPS1, ALDH8A1, TNPO3, ERC2, DIS3L2, CERS1, SLC22A23, ZNF704, NICN1, ARHGEF10, ARID4B, ELP3, TRAPPC9, UGT1A4, NCF4, JAM3, KCNN3, ESYT2, COL25A1, SQSTM1, BNC2, DPYS, AZI2, CHST15, XPO7, AUTS2, IMMT, CSE1L, NCKAP1L, ADARB1, SMOC2, DEFB124, CMC1, CREBBP, GLI3, LIMCH1, KMT2C, FNBP1, ARHGEF17, EXOC7, GLIS1, PEDS1-UBE2V1, HSPG2, SYNJ2, WNT7B, OTUD7A, PTPN9, SPOUT1, CCDC178, C19orf25, PIK3CB, FOXF1, TERB2, RFTN1, EXOC3, MYBPH, SLC37A2, STK3, ARHGEF28, H1-10, TTC29, CPXM2, GNB1L, FSTL4, FAM24B, VAV1, PLEKHM2, REXO1, POC1A, SLC24A1, NCOA6, CFAP52, POLG, TENM3, KCTD2, FAIM, LONRF2, TNK2, ZNG1B, PHF21A, DOCK7, MAEA, UGT1A10, COTL1, FBF1, FDX2, UMAD1, CDC42SE2, CNTNAP2, TMEM132B, APOM, UGT1A8, KLHL14, DNAAF8, ZSWIM8, KIF13A, TASP1, SH3BP5, MYPOP, ENTPD4, NPC2, DNAH10, ENTHD1, UBAP1, GLMN, CATSPERE, CSGALNACT1, TVP23A, WDTC1, ADCY2, UGT1A3, DOCK9, IRAG1, DGCR2, DPP8, CABLES2, UNC5B, PPP1R8, PCTP, LETM1, TEX36, LMX1A, LATS2, CAMTA1, CDC42BPB, WFDC1, PDE6A, CSNK1G1, AXL, SAFB, CLMP, PUS3, ADH7, RPS6KA5, SDHA, NEURL1B, FNDC9, CFAP70, IL10RB, RLN3, SMYD3, FOXRED1, DPF2, BCKDHB, PRRC2B, IFT140, MARK3, FAM149B1, ACE, KCNK5, CUZD1, SPATA6, SMARCA4, TOM1L2, IARS1, DDX25, MTHFD2, IL32, SH3RF3, FBXL18, TMEM183A, LCE2D, LRMDA, PTS, ARFIP1, SPTLC1, SH3GL1, BMP7, GMDS, EFCAB6, PPP3CC, ATP13A3, AFAP1L1, MFSD2A, TOMM20, IFT81, CDH4, DCSTAMP, DNAJA3, IKZF3, EIF2B5, SLC6A12, R3HCC1L, TMEM163, APBB2, CHD5, UQCC5, SLC4A5, NAV1, PPP6R3, ARID1B, ATP5PD, FAM186A, SYN3, RIN2, UBE2G2, DNAJC9, KCNJ2, STRBP, B3GLCT, CACNA1C, HACD3, CMIP, HIVEP3, RAB26, SH3BP2, ECE2, SFI1, SLC7A5, C5orf47, KDM8, SBNO2, CYP4F22, HBM, DYNC1H1, CDCP1, SLC14A2, COL21A1, TMEM51, PRKAG2, FANCI, SEC63, LDLRAD4, UGT1A9, RCL1, PI16, ENTPD8, MAT1A, KRTAP4-2, CPAMD8, IER2, CORIN, DRC11, ABCG2, SBNO1, ZNF516, CAMSAP3, TMEM80, SCUBE1, ABTB2, SMARCD3, UGT1A6, CSMD2, PTK2, CASS4, C16orf95, TESC, FGFRL1, CYFIP2, DHX37, DSTN, DIP2A, MBP, RAB31, UBE2V1, CD300LD, CREB5, WNT5B, ARHGAP39, FOXA2, TBCEL, FAIM2, AMT, C8orf33, EVX1, TMIE, AKAP6, CFAP298, PKNOX2, SPTBN1, ZC3H7A, AGPAT2, ASB1, MEF2A, GNG7, YAP1, MERTK, AMPD3, CBFA2T2, RPTOR, DHRS11, SIL1, ALX4, CRTC1, MSI2, BAG6, PRPSAP2, SLC49A4, OSGIN1, WNK1, XYLT1, DPP3, RFX1, DNAJC8, RINL, NUP214, REM1, PLEKHA6, VGLL4, PSMA1, PISD, NKD2, MCM5, NELFB, RPAP2, RAVER1, HTR3E, MS4A8, SLC2A7, MC3R, RPS6KA2, CDC40, ENDOG, CLASP1, MGLL, TFEC, USP34, GABBR2, YARS1, EGFR, AHDC1, RGS12, SRGAP3, GDPD5, TBC1D1, ZNF385D, FAM153A, RUNX3, GDF1, WFS1, CEP112, UGT1A5, NTN1, PRPSAP1, SDK2, GBX1, RSRP1, GLDN, ISM2, ELFN2, EPHA8, DYRK1A, ADGRD2, GPRIN3, BAAT, CNFN, SYNDIG1, IL40, ZNF891, SORCS3, GALK2, RNFT2, EPPK1, NFIC, TSNARE1, DSTYK, GRAMD4, SREBF1, ZNF335, ERBIN, EBF3, MAP6, GSE1, APC2, CELA3B, CRLS1, FHIP2A, ANKS3, EDRF1, ATRNL1, ADORA1, PTPRJ, ACTR3, GGNBP2, RUSF1, CNBD1, PEDS1, DIP2C, WDR27, WFDC3, FER1L6, NHLRC2, NFIA, SIM2, TTF1, ABLIM3, CYTH3, CFAP161, LTBP2, SORCS2, TYK2, DRICH1, TMEM8B, NSMCE1, DAGLA, BRME1, CEP85L, CHAMP1, HS3ST1, RAI14, CCDC92, AFAP1, MLLT1, PIGS, ALDH1L1, DOCK1, RBM34, KIAA0930, CADM1, MTCH1, PTPN3, HMGB1, ASB13, UGT1A7, GNAL, RORA, RNF17, CLEC18C, MGAT4B, FBXO25, NTM, JCAD, RAD54L, FMN1, MYO1C, HPSE2, MBOAT1, POU2AF3, ASPH, PFKFB3, TENT4A, ZNF423, SSH2, KCNJ6, NINL
Column: 41562_2024_2051_MOESM4_ESM.xlsx-Supplementary_Table_17-Unnamed_3

Genes (328): RASSF3, COG5, FHL3, LIMK1, ZNF514, PHACTR1, CEMIP2, GBP2, CDC27, JMJD6, NEB, ALG9, FAM117A, RBFOX2, FIBCD1, GLYCTK, TTC6, SLC12A5, MRPL49, IL7, CTNND2, ORAI3, TP53INP2, MMP9, SGMS2, DNAH1, CSMD2, NWD2, SLC1A1, PRKDC, TRMT2A, SH3GL1, CR2, PDCD4, NCOA6, KIFAP3, ZFHX4, KIF15, AMY2B, AGO1, EXTL1, LEMD3, ZNF502, ASIC2, USP33, FNBP1L, PROM2, EXOC6B, TLR9, KCND2, SGSM3, RIF1, LDHD, GLI3, FRMD8, TGM4, ATG10, NADK2, RNPC3, METTL23, NDUFA11, POU2F2, CDCA5, CDH10, STAG1, ELN, ADRA2A, CHAF1A, MAL, ZDHHC8, SLITRK1, E2F6, WDR82, MCMBP, RANBP3, GDAP1, INPP5F, ST7, ELP6, SLC4A10, ANO3, PPM1M, PCCB, CAPN5, TFAP2D, CHODL, VOPP1, FGF12, TNFRSF21, TDRD3, CXCL13, EPSTI1, DTNA, SH3RF2, WIZ, GBP7, PCDH9, PPP2R1B, CXCL3, TNRC6B, MPND, ZNRF1, BROX, KLHL18, SPIDR, CORO2B, GDF6, CACNA2D1, PHF7, SLC2A5, HIVEP2, GALNT2, PLAAT4, HSD3B7, PRDM2, AMY1C, ANK2, ZNF35, KCNE4, KAT7, SKP2, TAC4, SIPA1L1, FIBIN, MFSD11, SCYL3, IGFL4, SERP2, FAU, CLSTN1, SHOC2, PDZD2, KCNA4, GK2, SLIT2, CAPS, TRIM63, ZNF660, GBP4, TM7SF2, BRAF, PLAC8L1, ASAP2, CALN1, ZNF205, ABCE1, WDR59, FERMT2, TPD52, ZNF574, PTPRD, PTPN23, TMOD1, SEMA6D, BUD23, ADSL, CEP41, ZNF501, NEXN, TBC1D23, ZNF638, HSD17B4, MCM4, SCAP, DYNC1H1, HSDL2, GPT2, DLGAP1, IGFL2, SNRK, TDRD7, KIAA1958, RNF148, FUT5, FBXW7, ANXA2, CFAP68, SEC23IP, TBX1, SEC24D, SYT6, MRPS5, PPIL4, ENTHD1, MAGI2, CEBPD, VAPA, AGO3, RNF133, GINM1, ESCO1, ZBBX, SYVN1, SIK2, RABAC1, FIRRM, STAC, DUS4L, IGFL3, PACSIN1, BCAR3, LYST, STX1B, AMY1B, GCNT2, BBIP1, MIGA1, VMAC, TNS1, BAP1, GRIK5, PRDM10, LARGE1, TMEM53, FZD3, GIPC2, ABHD3, AKAP8, CYRIB, VPS51, FAM177B, ATXN10, UTP11, DYSF, BCL2, SETD1A, RNF26, MYL4, MATR3, FUBP1, CADPS, GGT7, THSD7B, HEG1, ZNF407, FAAH, ZFPL1, ZNHIT2, RNF220, GP9, RNF44, MYLK3, RANBP1, MFRP, ZNF521, SPOP, ARSJ, MAP2, ANAPC10, FGF14, SLC30A2, ZFHX2, KATNA1, AMPH, ERBB4, CATSPERH, BRD4, MIB1, OTUD4, RBL1, KIF18A, SMAD9, PLAAT2, GPR22, SLC27A6, SLC16A1, STX1A, TLE3, ZNF2, SLC4A4, ATP1A3, DNAJB4, C1QTNF5, TRIM71, DHRS12, DAPP1, BIRC2, MYH3, UBE2V2, GBP5, GTF3C5, SIL1, ROBO2, HERC5, CADPS2, TWF2, BCAP29, FAF2, ANO10, ZBTB34, CCNJL, EHBP1, WDPCP, PLXDC2, PLAAT3, ZNF197, AMY1A, ZBTB20, SLC35B1, SF3A3, DGCR8, TMEM123, FBXL19, USP54, SORCS2, ELAVL4, TMEM42, SEMA3G, CEP57L1, ZNF213, HDIP1, AMY2A, AIDA, FDXACB1, KIAA1143, SNRPD1, PSTPIP2, FHOD3, CTNNBL1, EFCC1, GALNT10, SAMHD1, SAXO6, SESN1, AKAP8L, SRSF2, OTX1, PAIP2
Column: 41562_2024_2051_MOESM4_ESM.xlsx-Supplementary_Table_18-Unnamed_3

Genes (556): GRID1, EMCN, RHOBTB3, ASXL3, DYNC1I1, PCDH9, NCAM1, EPHA7, HPSE2, NFASC, DSCAML1, TOX, AGAP1, HOXA3, NSD3, DHRS4L2, PPP2CB, CLMN, LMAN1, C5orf63, GABBR1, AKAP19, VPS41, AHRR, THSD4, RB1, BBX, RNF145, PKNOX2, KCNMB2, ZNF365, CILK1, PRDM8, RBM27, ST6GALNAC3, VPS35L, MKNK1, FREM2, ASIC2, ACVR1, TPK1, CDH3, POU2F2, CLDN12, ZNF516, EYA4, ETS1, PLA2G6, TBC1D16, SLC48A1, EXOC4, BEND4, FHOD3, PKM, RCN1, IMMP2L, MAST4, PHAX, SHC4, TMEM178B, RUNX1, SVBP, CTPS2, RHOG, LPP, METTL15, COX6C, ADAMTS17, ITGB4, PRICKLE2, AK8, HID1, ANGPT1, ALK, PTER, INTS10, NEGR1, FAM107B, PHF20L1, EBF3, SLC5A3, ZFPM2, DGKG, SLIT3, ERC2, TTLL5, RCOR1, BCL9L, ITGBL1, TBCA, MAML2, DNPEP, HDAC9, PGCKA1, METTL8, NOX3, KIF16B, SPRY3, NT5DC1, RBPJ, UBALD1, DOCK3, KCNH7, SYT9, SEMA6A, UNCX, MCC, PCDH7, PRKCA, EXT1, TAB2, BPIFC, CSRNP3, BCL11B, RAB11FIP2, DTL, ZNF385D, AATF, GRIK4, ATP13A5, OPHN1, ARHGAP26, MDGA2, DNAJC3, MEF2C, RGS5, GKAP1, GLI3, RABEP1, GPR156, SCRT2, NUP35, ZNF674, PACSIN2, DCSTAMP, TLL1, PDGFC, SNTB1, GLP2R, NUP88, DOCK2, BACH2, TRPV3, RBM46, COL15A1, LRRIQ3, TBC1D22A, NECTIN1, CCT8, GASK1B, GALK1, PEPD, NKAIN2, STEAP1B, CNIH3, ATRNL1, CELF2, KCNIP1, ZFHX4, NPSR1, PPP3CB, DROSHA, UPK2, TSHZ3, GREB1L, NOX4, TMEM132D, CDH22, KPNB1, SNTG1, ZNF704, FMN1, EPHA6, SMIM14, PAX8, TNIK, RASAL2, DPYS, GALC, AFF3, PLCL2, PCCA, PEX14, PDZRN4, NELL2, SMURF2, MACROD1, RYR2, DNAH11, ZMAT4, IGF1, TTC29, ADCYAP1, NXPH1, OR2H2, HHIP, TLL2, SPRY4, CADPS2, FOCAD, UVSSA, ZC3H3, ARFGEF1, MMS22L, UMAD1, VLDLR, KDM3A, LRRC4C, MPPED2, TMEM232, CACHD1, SYT2, BARX2, GPD2, AXIN2, LHFPL3, HMGCLL1, TM9SF4, ICA1, ATP13A3, THBS4, NRXN1, SMAD7, TAF4B, SCAPER, GLI2, WDR41, PARG, GRM7, SEPTIN7, MSR1, IZUMO3, ULK4, CLSTN2, RBM19, LCLAT1, EYS, MTPAP, UST, NKAIN3, TOP2B, LRRN3, EPHA3, DIAPH3, AFF2, MEGF9, CDC27, ARMH3, GAREM1, VTI1A, INPP5A, SPRY1, LMO3, PRDM16, CDHR3, MAD1L1, PDSS2, LONP2, GPATCH2, PAX6, PBX3, ASTN2, FOXB1, CEP170, KYNU, XKR4, ADAMTS2, GALNT10, TAFA4, HS6ST2, FGF14, TOX3, KIRREL3, NDST3, GLIS1, MRPS18A, TPRG1, LIPG, DES, MGMT, EFR3B, PPP3CA, NUP93, PLEKHA5, NEDD4, FILIP1L, ACOXL, TNC, CCSER1, MTERF1, DLG2, CTBP2, PITPNC1, CCDC178, PRMT8, LIPC, C11orf87, CP, ADGRL2, CAPZB, NYAP2, SLC35F5, ZNF536, POLR2M, PLEKHA6, CEP95, CDKAL1, GLRX, TMPRSS15, CACNG2, LDLRAD3, PXDNL, ZNF611, PBX1, NCKAP5, KLHL14, INO80D, BBS9, MBNL2, PDGFRL, JAZF1, EVX2, YTHDF3, PROX1, MEIS1, ITGA4, MAP2K5, AP5Z1, ANTXR2, EBF1, EPHA5, CDS2, PIK3AP1, ELP4, MGST1, LINGO1, CPM, IKZF2, STAT3, NFE2L2, CFAP20DC, HIBADH, LHFPL1, RAPGEF3, CDH2, RMDN2, ERI3, CTNNBL1, FRMD4B, ZNF462, SLC24A4, KCNJ6, SLC35F3, INSYN2B, MRPS6, SLIT2, TTN, ZHX3, SOBP, SMARCA2, FOXP1, ZNF257, SEMA5A, RFX3, ANXA2, EIF2B5, ATP11B, FREM1, DGKB, MCTP1, COL4A6, RBFOX2, SOX5, ARL13B, PDE11A, WARS2, EDA, RARB, ASAP3, LRP8, ZFAND1, CNTN6, SMARCE1, HGD, HABP2, ARSI, CHMP2B, CMSS1, ANKS1A, IGFBP2, WSCD1, DACH2, LRRC7, EPM2A, LAMA4, DNM3, GRIN2B, COLQ, KCNQ1, MSI2, ESRRB, TPTE, GLCCI1, KHDRBS3, USP46, SLC15A5, TTC6, SUPT3H, GALNT14, ZFYVE1, CASZ1, NEIL3, ANKS1B, CCDC158, NAV2, ALDH1A2, DOCK4, ADGRB3, GCDH, TANC1, CSPP1, ZNF850, IGSF9B, PEX11G, ADAMTSL1, XRRA1, RALYL, CMC1, HAO1, FAT3, VAT1L, PDE4D, SMAD1, XRCC5, IQCH, ZMYND11, FKBP5, RGS17, CPNE7, SIM1, PSD3, DPP10, ODF1, CDK14, SCFD2, GPR39, ELAVL2, COL8A1, SAFB, KRT222, COL23A1, TCF12, OTOP3, COL10A1, ZNF730, ZDHHC1, ASXL2, SAXO5, RNH1, SPATA22, GPC3, PLAGL1, TCF20, RGPD2, HLA-C, CDKL5, SLC6A9, ADARB2, STX8, TAS2R1, MED27, PPTC7, C1orf35, IL1RAPL2, NEUROG2, NDST4, CDH23, WNT2, WNK1, SDK1, VPS53, PALLD, VRK2, HEATR5A, DENND1A, ARPP21, SHISA6, SDK2, ATP9A, TRPM3, CLCN2, PMFBP1, GRIK3, IQCJ-SCHIP1, ELMO1, FOXN3, FRMPD1, DPH5, GPC4, GAD1, AMPD3, AGXT2, ARAP2, ANKRD11, XIRP2, VPS50, ZNF891, PRIM2, TANGO6, PLCL1, CCDC85A, TSPAN9, SIPA1L3, ANKS3, HS3ST4, PLXNA4, LRRN2, CDX2, TSNAX, CACNA1E, PPP1R3A, POU2AF1, OLA1, DOC2B, ZNF430, IL1RAP, C12orf42, WDR75, KCND2, PRELID2, MVB12B, PTPRM, HOXD9, TMEM131L, NCOA2, MYOF, SEL1L3, LDLRAP1, CCDC171, PRKCH, PGAP1, EGLN3, GNAQ, GALNT13, VWA8, SPIDR, TMEM179, SCAI, DUSP6, ASPG, NRG3, LPAR6, CPA3, WDR45, ATP6V0A1, CHRNB4
Column: 41562_2024_2051_MOESM4_ESM.xlsx-Supplementary_Table_19-Unnamed_3

Genes (815): OSBPL5, SCARA5, ELAVL3, TTC38, VPS53, PKD1L1, CEP70, SLC32A1, SHC4, SDK1, ZNF253, C2CD4C, DIRAS1, MBD6, FANCD2, CARD14, ZNF439, MYO18A, SDCCAG8, DLG4, ANK2, TFRC, GPR139, ERC1, FLII, NOVA2, ARL17B, AGXT, MYH14, PLEKHN1, NTSR1, FAM151B, MOK, SYT15, CSMD3, ZFP30, POLE, JMY, HID1, CLSTN2, TBCA, FAM110B, HGH1, SORL1, PLXNC1, DNASE2, CSDE1, ZNF585B, HPSE, ZNF223, SAMD4B, CD101, CLUL1, SSPN, KLK15, CBFA2T3, M1AP, GC, YTHDC1, APBB2, FBXO27, MYO9A, FGD4, ICAM3, BDP1, SLFN12L, KDM5B, ADAP2, ANKEF1, DNAH9, KRTAP2-1, MYRFL, GSTT2, BOP1, NELL1, ERC2, FAM81B, ZNF160, MGAM, NECAP2, SEPTIN5, CFAP251, ADGRE3, LRP3, PCBP2, LEF1, PIGS, CBX5, AJUBA, ZNF423, ZNF12, COMP, DNAAF10, PSME3, ARFGAP2, CCT6B, SNED1, PEBP4, CDH8, KLHDC4, CERS1, PSD4, SBNO1, RIMS1, VPS35, MICU2, LSR, RSPH10B, PXDN, IGFL2, NDUFV2, EPHA5, CES5A, MTUS1, NTRK1, KRTAP9-1, MYPOP, DNAH17, GRAMD2B, POLRMT, ZMIZ1, GDNF, ARID2, SPAG17, ZNF585A, GAA, NXN, LRRC8D, RPS10, APRT, NT5C2, SLFN5, KRT2, EFCAB5, ZNF773, NDUFA11, GOLGA3, ADGRL1, CYP4B1, MAP6, PIAS4, VAT1, CELF4, CHSY3, NIPAL1, KLHL26, RAI1, ERI3, LHFPL3, ARHGAP15, ZNF317, NAV1, SLC6A11, YIPF1, DNM1L, SLC17A7, MPP2, PIP5K1C, TGFB1, DPP6, GABRB1, KLC1, MROH7, STX16, ARSB, KDELR2, UTP4, TBXA2R, H6PD, E2F5, CXCL17, C1QTNF6, RAB18, PRDM6, KIAA1328, PSMD7, MTERF4, PSMD9, ZNF177, SPG7, HDAC4, HEATR9, STARD7, OVCH1, COA8, ACLY, DMRT3, FERRY3, IL26, NRG3, IPO9, CYTH1, KRT6C, FBLN2, PRR5-ARHGAP8, KAT8, INPP4B, MED16, HSPB6, RAB11FIP3, DHX37, DDIT3, ZBTB7A, TCF7L1, TUBB6, PTPRO, RINL, FANCE, SNTB2, SUPT16H, CCDC42, ADGRV1, COG4, ECH1, SHE, GABRG3, SH3BP4, TFPI, KCNA2, PAX5, BCR, ZNF564, TAB2, AATF, P4HA1, TRPM5, WSCD1, PPP1R14C, MAGI3, SMARCA4, CASC3, CCL1, LYPD6B, MDGA2, NEK4, ARHGAP8, LRRTM4, RAB5B, MALRD1, GGT6, GTSF1, CMYA5, HIC2, STYX, PIP5K1B, PPIL2, PLA2G4C, HTRA3, GCH1, TULP4, KIAA1958, ESR2, RAPGEFL1, FKBP8, TMEM220, NFXL1, TRPM4, LRIG2, KCNMA1, MVP, ZNF787, NET1, TRIP10, BANK1, EFTUD2, ABCA4, PPL, DCAF4L1, ALDH6A1, FRAS1, NKAIN3, G3BP2, IL12RB1, CSNK1A1, NMRK2, SPATA22, HOXC4, KCNB2, DENND1A, FMO5, STK3, ATP6V1B1, MTHFD2L, MAN1C1, RAB31, FAM186A, CPT1C, OTP, FAM227A, INSR, EVI5L, MAP4, CDH9, CCDC138, YAE1, PGS1, LRRC37A, KDM2A, BACH1, CDC37, EDEM2, CATSPERB, FKBP6, RANBP3, CASP7, LRRFIP1, PHF20, SPOCK3, PRMT8, PHYHIP, ATP6V1H, PCGF3, MTMR12, DAAM1, KCNQ4, MEF2A, MASTL, PACS2, ENOSF1, LSG1, ZNF385D, TCF4, ATXN7L3, TTC33, DAZAP1, ZNF3, MYO16, RASSF6, FGD5, MRTFB, DAZAP2, HPSE2, MBP, L3MBTL4, F7, SMYD3, RAD9B, ANKRD36C, MED21, UNC45B, HLA-DRB1, USP45, BANP, KRTAP3-1, CEP85, PTGFRN, GTF2IRD2B, CLSTN1, RILPL1, TSSC4, MACROD2, SUMO3, MEDAG, KALRN, CROCC, COPS3, BAZ1B, ANKRD31, FAIM2, CATSPERG, DNAH11, BMERB1, TNNT1, GALNT18, TESK2, KIAA0825, STAC2, SMARCC1, MYO7A, ACSM3, AQP12B, KRT23, SMCHD1, NIPAL2, PPP1R16B, SYT3, SBNO2, DIP2C, RIPK1, TBC1D3F, IGDCC3, CCDC144A, TRPC6, NLGN1, ZSCAN21, ITFG1, SMOX, KDM4C, PPM1L, MINDY2, CFAP74, H1-7, RPS10-NUDT3, MPRIP, TRPC4AP, MEFV, RPL37, GALNS, PLCG2, KICS2, RBMS2, ADSS1, DEDD, UBP1, PRKG2, NTPCR, TMEM101, PRPSAP2, OXR1, ME3, ANKDD1B, ANK1, GLI4, TBC1D14, C1QL4, CDK10, ADK, PRLR, SLC22A12, CLMP, CPN2, CCL2, CSTPP1, SYNJ2, ATAD3C, SLC39A11, DACT1, MEIS1, CHD5, NDUFS4, PHACTR3, HMCN2, TJP2, AFG3L2, PRRX1, KRT8, LIMK1, UST, HSF1, BCAT1, GPR137C, OLFM1, DOCK10, ZNF527, TEDC1, NR3C2, CRACD, MYO15A, NALCN, LRRC20, SPMAP2, ZNF763, ZNF772, EIF4G3, MAGI1, AXIN1, TASP1, COPS4, GCNT2, KIF5A, TSPAN14, POLR2E, CACNA1I, FSD1, COX10, RALGAPB, WDR7, TAF15, ATP8B3, SMAD4, SLC25A33, CYP2B6, LAMA1, CRHR1, C16orf95, MCF2L, GNAL, RCN3, DIP2B, JAKMIP1, SLC6A19, AMH, MYOM3, PPP4R1, BBOF1, VPS26A, DDC, LPCAT3, LNX1, CEP192, PTPRG, MKX, CNTNAP5, DHRS7B, ARL17A, MAGI2, EML3, ODAD3, INSRR, MARCHF2, TMEM98, PPFIA2, MAP2K4, ARHGAP9, CDH13, MLLT1, ATP10D, FRMD5, PAFAH1B1, PBX1, DAGLB, CXCL13, NCR1, ARHGAP39, THSD7A, WIPF1, BAZ2B, ANKRD24, SPMAP1, VCAN, PRR13, CCDC117, PRR5, CDKAL1, ALOX15B, PTPN2, NLE1, ZNF559-ZNF177, PRKAG2, FBXL2, SSU72, XKR6, CASQ2, DMAC1, FAHD2A, AFDN, NLRP5, AP1M2, MAPT, KRT7, PFKM, ADAMTSL5, IMPA2, SYT14, SPHKAP, EGLN3, FAM13A, MAD1L1, MPPE1, BMP3, AGBL1, ATG10, PTPRT, MSI2, HOXD8, CCDC178, KLF1, MEAK7, FOCAD, TOM1L2, ATP2A1, JSRP1, LPCAT1, DOC2B, BSN, LANCL2, ANKRD30BL, OSBPL2, THAP4, ACSF3, STAT5A, TRMT1, BECN1, SESN3, PTPRE, TAFA2, LEMD3, NOL9, CDH6, NLRP6, PTGR2, SMPD3, KDM4A, FARP1, ITPKC, ASPA, C5orf34, ATP2B4, ELOVL7, RPSA2, GALNTL6, PRPF40B, FTO, BSPH1, SCARB1, PARS2, GTF2H5, ZNF26, EZH1, ATG4D, LARS2, ST6GALNAC3, ADAM12, ABL1, PLAGL1, SV2C, TAF4B, CAMK2B, ZFPM1, B3GNT9, NOS1AP, SCAF11, TBK1, LPAR1, MROH1, TTC6, FAM187A, CNTNAP1, TACC2, MYH10, FLT4, CZIB, SLC7A7, RABGEF1, SLC44A2, RUNDC1, NIT1, CLEC17A, IMMP2L, IGFBPL1, KRT32, ZNF790, RALBP1, PRTN3, CDC23, HUS1, CUBN, LMNB2, C18orf63, PPFIBP1, CNTLN, BNC2, ZNF595, ULK4, IFT140, SPART, ANKRD44, TNPO1, IQGAP2, MYRIP, KRT86, SYCE2, ASTN2, KRTAP9-7, GRIK3, SH3RF1, PLXDC1, SYNRG, KRT76, TSKS, RASA3, RBFOX1, AKAP7, GUCY2D, B9D2, ZNF559, ZC3H18, ZBTB35, ZMPSTE24, KCNAB2, BMPR2, MFSD1, NSMCE2, HORMAD2, SEMA5A, PTEN, RBMS1, CDR2L, FUT5, STAP2, SORCS2, HAO2, MINDY4, SETX, NRG1, ZNF430, VAV2, PRKG1, DR1, PDCD2, ZNF829, CALN1, CRYBG2, KLHL17, DDX52, IGLON5, BCL7A, ZNF709, BBX, NRXN2, UBE2Q2, SLC22A23, GPT, COL23A1, EMG1, RBFOX3, ZFYVE28, SRRM3, ATF7, ZNF366, MRPL1, ADCK1, GNG2, PITPNA, CREBBP, BACH2, TROAP, POLN, GFY, VNN1, CAPZB, DGCR2, PPP1R8, ULK2, ANO6, PKP2, GLI2, IMPG1, ABCB5, LIN28B, RNF217, ZNF438, MFSD6, LRRC37A2, TMEM204, IL17RA, TARS3, SHISA6, TPGS1, ZNF615, DLG1, CCL13, SHLD1, KANK2, EEIG1, TMEM91, PCNA, CORIN, PGLYRP2, MSR1, SF3B1, ABCC1, ZBTB20, DNAAF19, FNDC8, HDLBP, TLE2, BCAS2, HHAT, DLGAP1, LAMA5, LARGE1, GRIK5, PRMT1, YAF2, ST8SIA1, ARHGAP32, NOX3, PNPLA7, INO80, TBC1D3, USP42, GALNT9, UIMC1, TTLL8, TENM2, MLLT10, PITRM1, UBXN6, KRABD2, ADGRL3, SBF2, HSPG2, HLA-DRB5, MC1R, PIP4K2C, COLEC12, OLAH, GLT6D1, ZNF441, SEPTIN11, ARHGAP24, ZNF222, WDR18, DOK7, ZNF875, RAD51AP1, FGF5, SH3YL1, CNTNAP2, ZNF383, GZMM, SLCO1B3, TBC1D16, ZFP41, FBXO22, RUFY3, NIBAN2, TIMELESS, ARL15, DOCK6, ATL3, KLF16, ARHGAP23, FSIP1
Column: 41562_2024_2051_MOESM4_ESM.xlsx-Supplementary_Table_20-Unnamed_3

Paper: PMC11860242
